Paper: PMC8529057 (part 2 of 2)
Source: Rummagene, which extracts columns of genes from supplementary tables. Genes are given as human symbols even where the study used another organism, and not in the table's order.

Column: Data_Sheet_5.xlsx-LH-vs-TH-Unnamed_6
Caption: DEmiRNAs (365 functionally annotated miRNAs, 989 known miRNAs and 276 novel miRNAs) were analyzed (**Supplementary Materials 5**)  Click here for additional data file
Genes (306): AARD, ABCC8, ACKR2, ACKR5, ADAM33, ADAMDEC1, ADAMTS6, ADAMTSL5, ADRB3, AGBL4, AGTR1, AKR1C1, ANGPT1, ANKRD22, APAF1, APLN, APLNR, ARC, ASTN2, ATP12A, B3GALT5, BCL2L11, BEAN1, BMP4, BOC, BPIFA1, BTG3, C1QTNF3, C3AR1, C6, CACNA1E, CADPS, CAPN6, CASP14, CASQ2, CBX7, CCDC80, CCKAR, CCL14, CCL20, CCL5, CCN4, CD163, CD300LG, CD36, CD3E, CD7, CD96, CHI3L1, CHKA, CHODL, CHRM3, CHST15, CLEC1A, CLSTN3, CMTM2, CNNM2, CNTN1, CNTNAP2, COL1A1, COL1A2, COL3A1, COL4A2, COLEC10, CRISPLD1, CRISPLD2, CTNND2, CXCL14, CXCL8, DBN1, DCHS1, DDIT4L, DHX58, DIO3, DIRAS2, DLGAP3, DMRT2, DOK4, DSE, DTX4, DUSP5, DYNC1I1, ECSCR, EGFL6, EGR1, EGR2, EGR3, ELN, ENHO, EOMES, EPN3, ERN2, ESM1, ESR1, FAR2, FAS, FAT3, FBXO39, FGFRL1, FKBP5, FLRT1, FMO1, FOLR1, FOXS1, FSCN1, FZD8, GABRA4, GADD45G, GALNT17, GALNT9, GASK1B, GDF1, GFRA2, GIPR, GPC6, GPR17, GPR20, GPR84, GREB1, GREM1, GRHL3, GRIK4, GRIP1, GUCY2C, GZMA, HAVCR2, HECW1, HERC5, HIF3A, HMOX1, HOXA3, ID1, IGDCC3, IGF2, IL10, IL1RAP, ISLR, JPH1, KANK4, KCNA1, KCNA6, KDR, KIF26A, KIT, KLF15, KLRK1, LBH, LCT, LDHA, LEF1, LGR6, LIF, LILRA6, LIPG, LIPH, LPAR3, LPL, LRATD1, LRRC17, LRRC20, LRRC32, LVRN, LYVE1, LYZ, MAB21L1, MAPDA, MATN2, METTL24, MFAP2, MMD, MMP16, MOGAT1, MPPED1, MTTP, MX1, MYZAP, NALCN, NAMPT, NCMAP, NDRG4, NES, NFASC, NFIL3, NGFR, NIPAL1, NKD1, NOTUM, NR4A1, NREP, NTRK2, NTRK3, NUGGC, NXPH2, NYNRIN, OBSCN, OBSL1, OMD, OSM, OTOF, OTULINL, PALM2AKAP2, PAPSS2, PCDH17, PCSK9, PDK4, PDXK, PFKFB3, PHKG1, PHLDA1, PI16, PIK3C2B, PILRA, PKHD1, PLEK2, PON1, PPARGC1B, PPP1R3G, PRICKLE1, PSCA, PTP4A3, PTPN22, RAB40B, RCOR2, RERGL, RESF1, RGS5, RGS8, RNASE1, RNF220, RSAD2, RTN2, RUNX1T1, S1PR3, SAMSN1, SCARA3, SCGB1A1, SCNN1B, SDC4, SDS, SEC14L2, SERPINB2, SH2B2, SHISA2, SHMT1, SHROOM4, SIGLEC14, SIGLEC5, SLA, SLAMF8, SLC14A1, SLC16A13, SLC17A2, SLC1A1, SLC2A5, SLC6A4, SLC7A8, SLCO1A2, SLITRK6, SMIM10, SMPDL3A, SMTNL2, SOD2, SORCS3, SOX10, SOX17, SOX4, SP7, SPTBN4, SSC5D, ST6GAL2, STON1, STX11, SULT1E1, SYT1, SYT2, TAMALIN, TDRD9, TENM2, TGM1, THSD1, TIAM1, TKTL2, TMC7, TMEM35A, TMEM44, TNFRSF11B, TP53I11, TPO, TUBB2B, UNC13A, UNC5D, VAMP1, VANGL2, VIPR1, VSIG4, WDR86, WFIKKN2, WNT2, WNT5A, WSCD2, WT1, XKR8, ZBTB46, ZCCHC3, ZNF256, ZWINT

Column: Data_Sheet_5.xlsx-TH-vs-TL-Unnamed_6
Caption: DEmiRNAs (365 functionally annotated miRNAs, 989 known miRNAs and 276 novel miRNAs) were analyzed (**Supplementary Materials 5**)  Click here for additional data file
Genes (680): AARD, ABCA3, ABCC2, ABITRAM, ACAD8, ACKR2, ACOD1, ACP3, ACSM5, ADA2, ADAM8, ADCY3, ADGRB1, ADGRG7, ADH1C, ADM, AFF2, AHSP, AICDA, AK8, AKR1C8, ALAS2, ALDH18A1, ALOX15, AMBN, AMMECR1, AMPD3, ANGPT4, ANGPTL1, ANKDD1B, ANKLE1, ANKRD63, ANLN, ANO5, ANOS1, ANXA13, AOAH, APOD, AREG, ARHGAP11A, ARID3A, ARRDC4, ARSB, ARSL, ASB9, ASF1B, ASGR2, ASPHD2, ASPM, ATAD2, ATAD5, ATOH8, ATP12A, ATP1B2, ATP6V1B1, ATRNL1, AURKA, AURKB, B4GALNT3, BAG2, BARD1, BARX2, BATF, BHLHA15, BLK, BLM, BMAL1, BPIFA1, BRI3BP, BTN2A2, C1QA, C1QB, C1QC, C1QL2, C4A, CA11, CABYR, CACNA1E, CACNG6, CAPS, CARD11, CCDC157, CCDC187, CCDC40, CCDC78, CCL14, CCL2, CCN4, CCN5, CCNF, CCR2, CCR3, CCR6, CCR7, CCR8, CD164L2, CD19, CD200R1, CD200R1L, CD22, CD274, CD300LB, CD48, CD7, CD72, CD79B, CD84, CDC42BPG, CDC6, CDCA2, CDCA7, CDH17, CDON, CDS1, CDT1, CEACAM1, CENPA, CENPF, CENPL, CENPM, CERCAM, CERS6, CFAP100, CFAP157, CFAP251, CFAP263, CFAP46, CFAP47, CFAP52, CFAP61, CFAP65, CFAP70, CFAP73, CFAP74, CFAP77, CFAP91, CHAC1, CHST2, CIB2, CIBAR2, CILP, CIP2A, CIT, CKAP2, CKS2, CLDN15, CLDN23, CLEC17A, CLEC4E, CLEC5A, CLGN, CMKLR2, CNR2, CNTNAP2, COBL, COL13A1, COL24A1, COLEC10, CORIN, CPAP, CRACDL, CREB3L3, CRELD2, CSF3, CSRNP3, CTPS1, CTSL, CX3CR1, CXADR, CXCL13, CXCL2, CXCR3, CXCR5, CXCR6, CYS1, DAPP1, DCLK2, DCSTAMP, DDIAS, DEPDC1, DEPDC1B, DERL3, DGKK, DHCR7, DHRS9, DHX58, DLGAP3, DLK2, DNAAF19, DNAH11, DNAI2, DNAJA4, DNAJB13, DOC2B, DRC1, DRC11, DRC12, DRC3, DTHD1, DTL, DUSP29, DUSP4, DUSP5, DUSP7, E2F8, EAF2, ECM1, EFEMP1, EGFL6, EGR2, EGR3, EIF1AY, EIF4EBP3, ELF5, ELL2, ENDOD1, EPHX1, EPN3, ERBB4, ERCC6L, EVA1C, EXO1, EZH2, F13A1, FABP7, FAIM2, FAM107A, FAM124A, FAM124B, FAM216B, FAM81B, FANCM, FANK1, FAXDC2, FBN2, FBP1, FBXO15, FBXO5, FCGR2B, FCMR, FCRL5, FCRLA, FGF10, FGF13, FGFBP1, FIBIN, FICD, FKBP5, FMO2, FMO5, FOXM1, FOXO3, FRMPD2, FSCN1, FSD1, FSIP1, FXYD3, FXYD6, FZD4, FZD9, GABRA4, GABRP, GALNT15, GAS2L3, GAS6, GASK1A, GCNT1, GCSAM, GEN1, GFI1B, GJA1, GLCCI1, GMPR, GNAO1, GNMT, GPC3, GPNMB, GPR174, GPR18, GPR183, GPR25, GPR45, GPR65, GPR85, GPX3, GREB1L, GRIA3, GRID1, GRIK5, GRIP1, GRM3, GSTM3, GTSE1, HASPIN, HAVCR2, HBM, HELLS, HELZ2, HEPACAM, HIF3A, HMGCS1, HMOX1, HPCAL1, HPSE, HSD11B2, HSD3B1, HVCN1, ICOS, IGF1, IGSF10, IKZF3, IL13, IL17REL, IL21R, IL23R, IL2RG, IL36R, ILDR2, IMPDH1, IPCEF1, IRF4, ITGB7, ITPRID1, JAKMIP1, JCHAIN, JPH1, KATNAL2, KBTBD8, KCNA3, KCNE5, KCNJ16, KCNK13, KIAA0825, KIAA2012, KIF11, KIF14, KIF15, KIF1C, KIF20B, KIF23, KIF25, KIF6, KIFC1, KL, KLF11, KLHDC8A, KLHL6, KLK7, KNDC1, KNL1, KNTC1, KRT15, KRT6A, KRTDAP, LAGE3, LAMC3, LARP6, LCN15, LDLRAD1, LEKR1, LHFPL2, LMAN1, LMNB1, LMTK1, LPAR5, LPXN, LRATD1, LRP3, LRRC31, LRRC32, LRRC43, LRRC56, LRRC71, LRRC74B, LRRIQ1, LRRK2, LVRN, LY6H, LY9, LYL1, MACROD2, MADCAM1, MALRD1, MAN1A1, MAP4K1, MARCO, MCM10, MCM3, MED12L, MEF2B, MEF2C, METTL24, MFSD2B, MID1, MILR1, MIS18BP1, MKI67, MLANA, MLF1, MMP19, MMP7, MMP9, MMS22L, MOCOS, MORN3, MORN5, MS4A1, MS4A7, MSC, MSI2, MT1A, MTAP, MUC5AC, MUC5B, MYBL1, MYBPH, MYOC, MZB1, NAT14, NCAPG, NEK10, NFE2L3, NFKBIZ, NFXL1, NIPAL1, NME9, NOD2, NOX1, NPC1, NR1D1, NR1D2, NR4A3, NSUN7, NUGGC, OAZ3, OCA2, ODAD1, OLFML2B, OLR1, OSCP1, OXTR, P2RX3, P2RY10, P2RY6, PACRG, PADI1, PAMR1, PAPSS2, PAX5, PCED1B, PCK2, PCP4L1, PCSK6, PCSK9, PDCD1, PDE1A, PDE6A, PDZD4, PELI2, PER2, PER3, PHF24, PHGDH, PHYHIP, PI3, PIGF, PILRA, PIWIL4, PKHD1, PLA2G2D, PLA2G7, PLAC9, PLAT, PLBD1, PLK1, PLTP, PLXNC1, PNPLA3, POLN, POLQ, POU2AF1, POU2F2, POU3F1, PPIF, PPL, PRC1, PRDM1, PRDX4, PRELID3A, PRKCG, PRR15L, PRR16, PRSS12, PRSS35, PSAPL1, PSAT1, PSCA, PTGFR, PTHLH, PTP4A3, PTPRCAP, PTPRU, PYCR1, QRFPR, RAB36, RAB39B, RAB6B, RACGAP1, RALGPS2, RASGRF1, RASGRP1, RASGRP3, RBFOX3, REL, RGS1, RGS16, RGS5, RHCG, RHOH, RMI2, RNF207, RRM2, S1PR3, SAA2, SAMD12, SAMD15, SAMHD1, SAXO4, SCG5, SCNN1A, SCNN1B, SEC24A, SECTM1, SEMA4A, SEMA5A, SERPINA11, SERPINE2, SERPINI1, SETDB2, SFRP2, SGCA, SGK1, SGPL1, SH2D4B, SH3PXD2B, SH3RF2, SHCBP1, SHISAL1, SHISAL2A, SHMT1, SIGLEC1, SIGLEC14, SIGLEC15, SLAMF1, SLAMF6, SLC12A5, SLC14A1, SLC15A2, SLC17A7, SLC19A2, SLC1A2, SLC1A4, SLC25A53, SLC27A2, SLC29A4, SLC2A6, SLC38A5, SLC41A2, SLC6A12, SLC7A11, SLC7A8, SLC9A3, SMC2, SMC4, SMIM10, SMIM5, SNCG, SNTN, SOAT1, SOCS1, SOCS3, SOWAHB, SOX7, SOX9, SPAG6, SPATS2, SPDL1, SPIB, SPON1, SPP1, SPTBN2, ST6GALNAC4, STK17B, STMND1, STRA6, STYK1, SULT1E1, SUSD3, SYCP2, SYK, SYN3, SYNE4, SYNPO, SYT1, SYT9, SYVN1, TBKBP1, TEF, TEKT1, TEKT2, TENM2, TENT5A, TENT5C, TERT, TF, TFCP2L1, THRSP, TIAM1, TIGIT, TKTL1, TLCD2, TLCD4, TLN2, TLR10, TLR2, TLR6, TMC8, TMEFF2, TMEM212, TMEM215, TMEM255A, TMEM35B, TMEM38B, TMEM45B, TMT1A, TNFRSF13B, TNFRSF13C, TNFRSF18, TNFRSF4, TNFRSF8, TNFSF11, TOGARAM2, TOP2A, TRAF1, TRAM2, TRH, TRMT9B, TRNP1, TSPAN33, TSPOAP1, TTC34, TTLL10, TTLL8, TTLL9, TUB, TUBB2B, TUBB4A, TXNDC11, TXNDC5, UBXN10, UGCG, UGT8, UHRF1, UNC5D, UNC80, USP2, VCAN, VILL, VSIG2, VSIG4, VWA3A, VWA3B, WDR17, WNT4, XDH, ZBTB16, ZC3H12D, ZDHHC1, ZHX3, ZNF704

Column: Data_Sheet_5.xlsx-TL-vs-LL-Unnamed_6
Caption: DEmiRNAs (365 functionally annotated miRNAs, 989 known miRNAs and 276 novel miRNAs) were analyzed (**Supplementary Materials 5**)  Click here for additional data file
Genes (828): ABCA3, ABCA4, ABCC2, ABLIM3, ACAD8, ACAP1, ACOD1, ACP3, ADA2, ADAM12, ADAM33, ADAM8, ADAMTS8, ADGRB1, ADGRE3, ADGRG1, ADGRG5, ADGRG7, ADM, ADM5, ADORA2A, AFAP1L1, AGAP2, AGT, AHI1, AHNAK2, AICDA, AKNA, ALDH18A1, ALDOC, ALK, ALKAL1, ALOX15, ALOX5, ALOX5AP, AMBN, AMOTL1, ANGPT2, ANKRD1, ANKRD29, ANKRD63, ANO2, ANO3, ANOS1, ANXA13, APOBEC1, APOD, APOF, ARC, ARID3A, ARL4C, ARL4D, ARRDC4, ARSB, ASB2, ASB9, ASF1B, ASPM, ATAD2, ATP6V1B1, ATRNL1, B4GALT3, BACE2, BARX2, BATF, BEAN1, BEX1, BEX3, BHLHA15, BHLHE40, BIRC3, BLK, BLM, BMAL2, BRIP1, BTC, BTN2A2, C1QA, C1QC, C1QL2, CA7, CACNA1E, CACNA1I, CACNA1S, CAND2, CAPN6, CAPN9, CARD10, CARD11, CARNS1, CASP14, CASR, CCDC74B, CCDC80, CCL14, CCL2, CCR2, CCR6, CCR7, CCR8, CD163, CD164L2, CD19, CD200R1L, CD22, CD248, CD274, CD5L, CDC42BPG, CDC6, CDCA5, CDCA7, CDH17, CDH4, CDON, CDT1, CENPM, CERCAM, CFAP73, CHAC1, CHAD, CHEK1, CHEK2, CHRM3, CHST11, CIB2, CIDEB, CIDEC, CIITA, CIP2A, CKAP2, CLCA4, CLCF1, CLCN4, CLDN15, CLEC11A, CLEC17A, CLGN, CLIC3, CLIC5, CLTRN, CMKLR1, CNNM1, CNTN1, COL13A1, COL1A1, COL1A2, COL23A1, COL3A1, COL6A5, COL6A6, COL8A1, CORIN, CORO1A, CPT1A, CRACDL, CRB2, CRELD2, CRHR1, CRISP3, CRTAM, CSF2RA, CSRNP1, CTRL, CTSC, CXADR, CXCL1, CXCL13, CXCL2, CXCR5, CXCR6, CYP27A1, CYP27B1, CYS1, CYSLTR1, DAO, DAPP1, DCSTAMP, DDO, DDX11, DERL3, DHCR7, DHRSX, DISP2, DKK2, DLK2, DMAC1, DMXL2, DNAI2, DNAJB1, DNAJC27, DNASE1L2, DOC2B, DOCK9, DRC1, DTL, DUSP4, DUSP5, DZIP3, EAF2, EDEM1, EGLN3, EGR1, EIF4EBP3, ELL2, ENDOD1, EPHA3, EPHA4, ERBB4, ERN1, ESD, EXO1, EYA1, EZH2, FABP7, FADS6, FAIM2, FAM107A, FAM110C, FAM124A, FAM131C, FAM167B, FAM180A, FAM221A, FAM3B, FARP1, FAS, FAXDC2, FBN2, FBP1, FBXL19, FCAMR, FCER2, FCGR1A, FCGR2B, FCHO1, FCMR, FCN1, FCRL4, FCRL5, FCRLA, FFAR1, FGF10, FGF16, FGF18, FIBIN, FICD, FKBP5, FMNL2, FMO1, FMO2, FOXM1, FOXN4, FOXRED2, FREM2, FSD1, FUT2, FXYD3, FXYD6, G0S2, GABRA1, GABRA3, GABRA4, GABRG1, GABRP, GALNT15, GALNT5, GAS2L3, GASK1A, GCNT1, GCSAM, GFPT1, GFPT2, GFRA3, GINS1, GIPC2, GJA1, GJB2, GJB6, GLI1, GMPR, GNAL, GNAO1, GOLT1A, GP2, GPAM, GPC6, GPER1, GPIHBP1, GPR132, GPR146, GPR174, GPR183, GPR25, GPR45, GPR65, GPR84, GPR85, GPX3, GREB1L, GRIA1, GRIA3, GRID1, GSG1L, GSTA4, GTSF1, GUCY1A1, HAS3, HAVCR1, HAVCR2, HCN3, HDAC9, HEATR5B, HELLS, HELZ2, HES2, HIF3A, HIVEP3, HKDC1, HLA-DRB1, HLTF, HLX, HMGA1, HMGCS1, HMOX1, HNF1A, HOPX, HOXA4, HOXB2, HOXB8, HPSE, HSF2BP, HSP90B1, HSPA13, HSPB8, HTR1D, HTRA4, HVCN1, ICOS, IER2, IGFBPL1, IGSF10, IGSF9, IKBKE, IKZF3, IL13, IL1A, IL1B, IL21R, IL23R, IL27RA, IL2RA, IL36R, IL3RA, ILDR2, IMPDH1, INHBA, INPP4B, IPCEF1, IRF4, ITGA11, ITGA9, ITGB7, ITPRID1, IYD, JAKMIP1, JCHAIN, JPH4, KBTBD8, KCNA2, KCNA3, KCNB1, KCNC3, KCNE3, KCNE5, KCNJ11, KCNJ16, KCNK13, KCNQ5, KCP, KCTD14, KIF11, KIF1A, KIF23, KIF25, KIF4A, KIFC1, KIFC2, KL, KLF11, KLF12, KLHL6, KLK7, KNL1, KNTC1, KRABD3, KRT15, KRT6A, LAMC3, LARP6, LAT, LBP, LCN15, LCT, LDB2, LEPR, LEPROT, LGI3, LHFPL2, LINGO1, LIPG, LMAN1, LOXHD1, LOXL4, LRP2BP, LRRIQ4, LRRK2, LSS, LTA, LVRN, LY6H, MAB21L1, MACROD2, MADCAM1, MAGIX, MAML3, MAN1A1, MAP3K8, MAPK4, MAPT, MCHR1, MCM10, MCM3, ME1, MED12L, MEF2C, MFSD2B, MGAM, MGAM2, MILR1, MKI67, MLANA, MMP14, MMP24, MMP25, MMP9, MNMIP1, MORN3, MPST, MROH6, MRPL36, MS4A1, MS4A7, MSC, MSI2, MYBL1, MYBL2, MYBPH, MYH7, MYO5A, MYOC, NAALADL1, NALCN, NAP1L5, NAV2, NDRG2, NEURL1, NFE2L3, NFIL3, NFKBIE, NFKBIZ, NINJ1, NLRC3, NOX1, NR1D1, NR4A2, NR4A3, NRG3, NRGN, NUGGC, NXPE2, NXPH2, NXPH4, OCA2, OGT, OLFM1, OSBPL10, OSM, OTC, OXTR, P2RX1, P2RY10, P2RY6, P4HA3, PADI1, PALM, PAMR1, PANX2, PAPPA2, PAPSS2, PARVB, PAX5, PAX9, PCBP3, PCDH10, PCED1B, PCLAF, PCP4L1, PCYOX1L, PDE1B, PDE4C, PDZD4, PDZD9, PFKFB3, PHGDH, PHLDA3, PI3, PIGR, PIGX, PIK3CG, PIK3R6, PILRA, PKIB, PLA2G2D, PLA2G4F, PLA2G5, PLAC8, PLAC9, PLAG1, PLBD1, PLEKHD1, PLK4, PLOD2, PLPPR3, PLTP, PLVAP, PLXNC1, PNN, PNPLA4, POLE, POLQ, POPDC2, POU2AF1, POU2F2, PPIF, PPP2R2C, PRC1, PRDM1, PRDX6, PRELP, PRIMPOL, PRND, PRR15, PRSS12, PRSS35, PSAT1, PSCA, PSD2, PTHLH, PTK6, PTPRU, PYCR1, PYGB, RAB26, RAB37, RAB39B, RAB42, RAB6B, RALGDS, RALGPS2, RAMP1, RAP1GAP, RAPSN, RASAL3, RASGRP1, RASGRP3, RASSF2, RBFOX3, RCAN1, RDH13, REL, RELB, RGS1, RGS16, RHCG, RHOH, RMI2, RND1, RNF128, RNF207, RNF212, RNF220, ROR2, RRM2, RRP7A, RTN2, RTN4RL1, RUNX1, RUNX2, RUNX3, SAMD11, SAMHD1, SAMSN1, SBK1, SBNO2, SCEL, SCG2, SCGB3A2, SCN11A, SCN5A, SDK1, SEC11C, SEC24A, SEC24D, SEMA3C, SEMA4A, SEMA5B, SERPINE2, SERPINI1, SERTM1, SFMBT2, SFRP2, SGCA, SGPL1, SH2D1B, SH2D4B, SH3PXD2B, SH3RF2, SHCBP1, SHISA4, SHISAL2A, SHMT1, SIGLEC1, SIGLEC11, SIGLEC5, SIK1, SIRPA, SLAMF1, SLAMF6, SLAMF9, SLC11A1, SLC12A3, SLC13A4, SLC15A2, SLC16A12, SLC16A14, SLC17A7, SLC1A1, SLC1A2, SLC1A4, SLC23A1, SLC24A4, SLC25A19, SLC25A20, SLC25A34, SLC25A53, SLC2A1, SLC2A11, SLC2A5, SLC2A6, SLC35B4, SLC38A1, SLC39A14, SLC41A2, SLC46A2, SLC4A1, SLC4A4, SLC4A7, SLC5A5, SLC6A17, SLC7A5, SLC9A3, SLC9A5, SLFNL1, SMC2, SMC4, SMIM10, SMPDL3B, SNAPC1, SNTN, SOCS1, SOCS3, SOD2, SOD3, SOWAHB, SOX7, SOX8, SOX9, SPATS2, SPDL1, SPIB, SPON1, SPP1, SPSB1, SPTA1, SRGN, SRRM3, SSTR1, ST6GALNAC2, ST8SIA5, STAC2, STK26, STK32B, STXBP1, SULT1E1, SUSD1, SUSD3, SV2B, SYCP2, SYN3, SYNDIG1, SYNE4, SYNPO, SYNPR, SYT9, TAFA2, TAFA4, TBC1D10C, TBC1D30, TBC1D8, TBKBP1, TDRD12, TEF, TENT5C, TERT, TF, TFCP2L1, TGFB3, THBS1, TICRR, TIGIT, TLCD4, TLDC2, TLR1, TLR2, TLR6, TM4SF18, TMCC3, TMEFF2, TMEM120B, TMEM151B, TMEM163, TMEM178B, TMEM204, TMEM213, TMEM215, TMEM233, TMEM237, TMEM250, TMEM255A, TMEM263, TMEM35B, TMEM38B, TMEM52, TMOD1, TMPPE, TMPRSS4, TMSB15B, TNF, TNFAIP3, TNFAIP6, TNFRSF13B, TNFRSF13C, TNFRSF17, TNFRSF4, TNFRSF8, TNFSF11, TNFSF15, TNFSF9, TNIP3, TOX, TP53INP2, TPCN1, TRAF1, TRAF3, TRAM2, TREML1, TRHDE, TRNP1, TRPV5, TSPAN6, TSPAN7, TSPEAR, TTC16, TTC23L, TTC39C, TTC9, TTK, TUB, TXNDC11, TXNDC5, UCP3, UGCG, UHRF1, UNC5A, UNC80, UST, VASH1, VASN, VAT1L, VCAM1, VCAN, VDR, VSIG1, VTCN1, WDFY4, WDR17, WDR93, WFS1, WIPF3, WNK2, WNT16, WNT2B, WNT4, WT1, XIRP2, XRRA1, XYLB, ZBTB16, ZC3H12D, ZDHHC23, ZFAND2A, ZFHX4, ZKSCAN4, ZKSCAN7, ZNF367, ZNF641, ZNF831
